Paper: PMC4779688
Source: Rummagene, which extracts columns of genes from supplementary tables. Genes are given as human symbols even where the study used another organism, and not in the table's order.

Column: v1.xml-Table_2-Gene
Genes (11): WNT1 WNT3 CSNK1D LRP6 GSK3B TCF7 FZD3 CTNNB1 APC CSNK1E LRP5

Column: v1.xml-Table_4-Gene
Genes (5): CTNNB1 LRP5 GSK3B FZD3 APC
